Paper: PMC10876707
Source: Rummagene, which extracts columns of genes from supplementary tables. Genes are given as human symbols even where the study used another organism, and not in the table's order.

Column: 41420_2024_1853_MOESM2_ESM.docx-2-Gene
Genes (8): HMMR, IGF1R, BMI1, NUSAP1, E2F1, PROSER3, HSPB6, PBK
